Paper: PMC6389286
Gene lists read by software from the paper's tables and supplementary files (Rummagene). Names were converted to human gene symbols, whatever the organism studied; row order is not kept.

Column: elife-41159-fig7-data3.xlsx-Figure_S9-Unnamed_1
Caption: the expression of half of these genes to different extents (Figure 7—figure supplement 2, **Figure 7—source data 3**)  qRT-PCR analysis of the effects of STAT3 knockdown on the expression of 20 genes in HepG2 cells
Genes (21): ABL2 CXCL8 DSTYK EFNA1 EPO EPOR FGF11 FGFR1 IFNLR1 IGF1R IGF2 IL1R1 IL1RN JAK3 LIFR MAP3K3 MERTK NAMPT OSMR PKM STAT3

Column: elife-41159-fig6-data2.xlsx-Sheet1-Unnamed_2; elife-41159-fig6-data2.xlsx-Sheet1-Unnamed_10; elife-41159-fig6-data3.xlsx-Sheet1-Unnamed_2; elife-41159-fig6-data3.xlsx-Sheet1-Unnamed_9; elife-41159-fig7-data2.xlsx-Sheet1-Unnamed_1
Caption: The qRT-PCR data confirmed that 20 genes were obviously downregulated by miR-122 (Figure 6B, **Figure 6—source data 2**)  RT-PCR analysis of the 20 genes in HepG2 cells transfected with miR-122 or NC mimics
Genes (20): ABL2 CXCL8 DSTYK EFNA1 EPO EPOR FGF11 FGFR1 IFNLR1 IGF1R IGF2 IL1R1 IL1RN JAK3 LIFR MAP3K3 MERTK NAMPT OSMR PKM

Column: elife-41159-fig6-data4.xlsx-Sheet1-Unnamed_2
Caption: confirmed that p-STAT1 upregulation was accompanied by an increase in IFN expression (Figure 6D, **Figure 6—source data 4**)  qRT-PCR analysis of IFNs in HepG2 cells treated with siRNAs and poly(I:C)
Genes (10): CXCL8 EPO FGF11 IFNLR1 IGF2 JAK3 MAP3K3 MERTK PKM STAT3

Column: elife-41159-supp3.docx-0-geneName
Caption: are still dozens of potential STAT3 activators that might be directly regulated by miR-122 (**Supplementary file 3**)  Candidate STAT3 activators that are predicted to be miR-122 targets in published CLIP-seq data.The candidate miR-122 targets and binding sites were predicted by starbase (http://starbase.sysu.edu.cn/). The targets shown are 47 genes from among the 330 candidate STAT3 regulators
Genes (47): ABL1 ABL2 ANGPTL4 CHUK CSF1 CXCL12 DDR2 DSTYK EFNA1 EFNA3 EFNB2 EPHB2 ERBB3 ERBB4 FGF18 FGF5 FGFR1 FGFR3 IFNGR2 IGF1R IGF2R IL18 IL18BP IL1R1 IL1RN IL33R IL6ST IL7R JAK1 KITLG LIF MAP3K2 MAP3K3 MAPK4 MET MST1R NTRK2 OSMR PDGFA PDGFB PRLR RET ROR1 ROR2 SRC TEX14 VEGFB

Column: elife-41159-fig3-data1.xlsx-Sheet1-Unnamed_3
Caption: inhibit the mRNA expression of five tested SOCS genes (SOCS1–5) (Figure 3—figure supplement 1B, **Figure 3—source data 1**)  qRT-PCR analysis of the five SOCS genes in HepG2 cells
Genes (5): SOCS1 SOCS2 SOCS3 SOCS4 SOCS5

Column: elife-41159-supp2.docx-0-PublicID
Caption: overexpression and the 330 potential STAT3 activators (Supplementary file 1), we obtained 25 candidates (**Supplementary file 2**)  The expression of 25 candidate STAT3 activators in microarray data
Genes (25): ABL2 CNTFR CXCL8 DSTYK EFNA1 EPO EPOR FGF11 FGF18 FGFR1 FGFR2 IFNLR1 IGF1R IGF2 IL11 IL1R1 IL1RN JAK3 LIFR MAP3K3 MERTK NAMPT NTRK3 OSMR PKM
